Source: Rummagene, which extracts columns of genes from supplementary tables. Genes are given as human symbols even where the study used another organism, and not in the table's order.

Genes (11): ALKAL2, ARHGEF35, EYA1, HNRNPUL1, IER3, ITGA4, ITGAD, NPTXR, SCRG1, USP32, VWC2L
Column: REP-21-0300.nxml--Nearby_mRNA
Caption: and their adjacent mRNAs (distance < 200 kb) were predicted by using association analysis (**Table 3**)  Association analysis of differential expressed lincRNAs between RIF group and the control group and their adjacent mRNAsALKAL2USP32SCRG1HNRNPUL1ITGADITGA4ARHGEF35VWC2LTTC30BEYA1NPTXRIER3

Paper: PMC8859920
